Paper: PMC13724706
Source: Rummagene, which extracts columns of genes from supplementary tables. Genes are given as human symbols even where the study used another organism, and not in the table's order.

Column: 41467_2026_78299_MOESM7_ESM.xlsx-Figure_1E-Unnamed_1; 41467_2026_78299_MOESM7_ESM.xlsx-Figure_S2C-Unnamed_1
Genes (5): MATN1, MPP2, MPP3, MPP4, NT5C2

Column: 41467_2026_78299_MOESM7_ESM.xlsx-Figure_2D-Unnamed_1
Genes (6): MATN1, MPP2, MPP3, MPP4, NT5C2, PTPRC
